Source: Rummagene, which extracts columns of genes from supplementary tables. Genes are given as human symbols even where the study used another organism, and not in the table's order.

Genes (23): BID, PRDX1, JAK2, DVL3, MAPK1, TSC1, TFRC, RAD50, TP53, FASN, PEA15, RAB25, XBP1, DIABLO, BCL2A1, EPPK1, NRAS, COPS5, RBM15, SNAI1, INPP4B, PARP1, PECAM1
Column: JCMM-25-3898.nxml--Protein
Caption: In the TCGA cohort (Figure **5**)  Evaluating biomarkers of ACC in multiple cohortsCohortsCTNNB1IGF2TP53MKI67SF‐1Risk Score

Paper: PMC8051734
